Paper: PMC11834255
Gene lists read by software from the paper's tables and supplementary files (Rummagene). Names were converted to human gene symbols, whatever the organism studied; row order is not kept.

Column: 12014_2025_9530_MOESM1_ESM.docx-0-Unnamed_0; 12014_2025_9530_MOESM1_ESM.docx-1-Parameter
Genes (77): CD5, ADA, CXCL11, TNFSF11, IL17C, CX3CL1, CD6, IFNG, CXCL9, ARTN, DNER, SIRT2, CSF1, S100A12, OSM, IL17A, IL18, IL10RA, IL6, CCL20, CCL19, TNF, IL33, CCL8, TNFRSF11B, IL12B, MMP10, TGFA, IL7, TSLP, NTF3, CD40, CCL25, IL10, SLAMF1, TNFSF10, CD274, HGF, IL13, CXCL8, IL4, IL2, NRTN, STAMBP, KITLG, CCL7, LIF, CXCL5, IL5, SULT1A1, IL10RB, CXCL6, CD244, AXIN1, CCL13, CXCL10, VEGFA, CCL4, CCL23, CCL28, TNFSF14, CXCL1, LIFR, TNFRSF9, TNFSF12, GDNF, CCL2, CD8A, CCL3, IL20RA, NGF, CST5, IL2RB, FGF19, CDCP1, CCL11, LTA
